Paper: PMC5145218
Gene lists read by software from the paper's tables and supplementary files (Rummagene). Names were converted to human gene symbols, whatever the organism studied; row order is not kept.

Column: pone.0167909.s001.docx-0-Short_name
Caption: consisting of six histidines and an albumin binding domain from streptococcal protein G (His6ABP) (**S1 Table**)  Amino acid sequence and uniprot ID of ocular antigens used for the autoantibody profiling.(DOCX)  Click here for additional data file
Genes (92): GNGT2, CA2, OLFML2A, TMEM98, CNGA1, RHO, ABCA4, RP1, BEST1, OPTC, TYR, PRPH2, AANAT, ARL3, PRCD, C1QTNF5, TRPM1, MBP, ARMS2, RDH8, RS1, RTBDN, UNC119, PALS1, GAPDH, GRK1, RCVRN, ALDOA, OPN5, CRYAA, TBCC, BEST2, TYRP1, CRB2, GABRR1, SERPINF1, OCA2, RBP3, GNGT1, OPN1SW, CNGA3, MYO7A, SAG, IMPG1, PDE6A, EFEMP1, RD3, DCT, CRB1, PTGFR, TBL2, RPGRIP1, POU4F3, HSPD1, FSCN2, CNGB1, MLANA, GRK7, RP1L1, EYS, LRIT1, CA4, CRX, PDE6B, CDHR1, OPN4, ARMC9, ALDOC, SPTBN5, VAX2, RLBP1, RGS9, HSPA8, RPE65, SPATA7, RRH, NRL, GNAT1, PMEL, SLC24A1, AIPL1, VSX1, IMPG2, BFSP2, ROM1, RAX2, CITED1, MITF, RGR, NR2E3, CNGB3, BCO2
